Paper: PMC7860595
Gene lists read by software from the paper's tables and supplementary files (Rummagene). Names were converted to human gene symbols, whatever the organism studied; row order is not kept.

Column: IID3-9-167.nxml--Gene_symbol
Caption: DEGs. After using the Venn diagram to perform the intersection operation, 284 common DEGs (**1**)  Functional roles of 28 hub genesCDK1CCNB1AURKAPHLPP2MAD2L1BUB1NCAPGCDC6TRIP13IL8ACACBKIF2CCEP55FANCINEK2IGF1ATAD2ANLNFAM83DBCL2HELLSMKI67CD44KIF14CDCA5RFC3RNASEH2AMET
Genes (28): CEP55 HELLS CXCL8 AURKA FANCI RNASEH2A CCNB1 ACACB ANLN NCAPG KIF2C SACK1D CD44 CDCA5 CDK1 PHLPP2 RFC3 NEK2 BUB1 MKI67 KIF14 IGF1 TRIP13 CDC6 ATAD2 BCL2 MET MAD2L1
